Paper: PMC9700670
Source: Rummagene, which extracts columns of genes from supplementary tables. Genes are given as human symbols even where the study used another organism, and not in the table's order.

Column: 41598_2022_Article_24937.pdf-0-Unnamed_3
Genes (8): C7 C3 C12orf57 C6 C9 C5 C4A C2
